Source: Rummagene, which extracts columns of genes from supplementary tables. Genes are given as human symbols even where the study used another organism, and not in the table's order.

Genes (6): SRM, SMS, SLN, ALDH3A2, SRF, KITLG
Column: v1.xml-Table_1-Class_ID

Paper: PMC10243383
